Paper: PMC11253597
Source: Rummagene, which extracts columns of genes from supplementary tables. Genes are given as human symbols even where the study used another organism, and not in the table's order.

Column: mbio.01128-24.nxml-TABLE_2-Gene
Genes (21): SNTB1 TUBB SNTB2 HSPA8 DTNB PSMD3 TUBB4B SDF4 CTNNAL1 HSPA1A UTRN LIN7C SNTA1 DTNA DLG1 CASK DMD HSPA5 TUBA1A TUBB2B SLC25A5
